Paper: PMC6134797
Source: Rummagene, which extracts columns of genes from supplementary tables. Genes are given as human symbols even where the study used another organism, and not in the table's order.

Column: 12859_2018_Article_2344.nxml--Variable
Caption: In the first scenario, the block of priority **1**  Variables selected by priority-Lasso in scenarios pl1A and pl1BELN2017_2ELN2017_3AgeECOG (> 1)WBCLDHHbPLTPHGDHFAM171BSH3PXD2BF12CD109FAM92A1LAPTM4BFAM24BDDIT4DOCK1
Genes (11): PHGDH DOCK1 FAM24B FAM171B F12 NAAA LAPTM4B CD109 SH3PXD2B CIBAR1 DDIT4
